Paper: PMC8806544
Gene lists read by software from the paper's tables and supplementary files (Rummagene). Names were converted to human gene symbols, whatever the organism studied; row order is not kept.

Column: KBIE_12_1938470.nxml--Gene_markers
Caption: majority of the immune cell markers had a positive association with the Rad51 expression (**Table 2**)  Correlation analysis between Rad51 and relate genes and markers of immune cells in TIMERCD19CD79ACD86CD115(CSF1R)CD3DCD3ECD2CCL2CD68IL10INOS(NOS2)IRF5COX2(PTGS2)CD163VSIG4MS4A4ACD66 b(CEACAM8)CD11b(ITGAM)CCR7KIR2DL1KIR2DL3KIR2DL4KIR3DL1KIR3DL2KIR3DL3KIR2DS4HLA-DPB1HLA-DQB1HLA-DRAHLA-DRA1BCDA-1(CD1C)BDCA-4(NRP1)CD11c(ITGAX)T-bet(TBX21)STAT4STAT1IFN-γ(IFNG)TNF-α(TNF)GATA3STAT6STAT5AIL13BCL6IL21STAT3IL17AFOXP3CCR8STAT5BTGFβ(TGFB1)PD-1(PDCD1)CTLA4LAG3TIM-3(HAVCR2)GZMB
Genes (40): BCL6, CCL2, CCR7, CCR8, CD163, CD19, CD2, CD3D, CD3E, CD68, CD79A, CD86, CTLA4, FOXP3, GATA3, GZMB, HLA-DPB1, HLA-DQB1, HLA-DRA, IL10, IL13, IL17A, IL21, IRF5, KIR2DL1, KIR2DL3, KIR2DL4, KIR2DS4, KIR3DL1, KIR3DL2, KIR3DL3, LAG3, MS4A4A, STAT1, STAT3, STAT4, STAT5A, STAT5B, STAT6, VSIG4
